Gene lists read by software from the paper's tables and supplementary files (Rummagene). Names were converted to human gene symbols, whatever the organism studied; row order is not kept.

Genes (7): C7, C12orf57, C4A, C2, C9, C3, C5
Column: ECE3-11-4182-s002.xlsx-1A_Spider_survival-Cycler; ECE3-11-4182-s002.xlsx-1C_Ladybug_survival-Unnamed_2; ECE3-11-4182-s002.xlsx-1D_Ladybug_prey-Unnamed_2
Caption: All raw data are available in the supplementary material (Data **S1**)  Data S1  Click here for additional data file

Paper: PMC8093683
